Paper: PMC9822908
Source: Rummagene, which extracts columns of genes from supplementary tables. Genes are given as human symbols even where the study used another organism, and not in the table's order.

Column: 41467_2022_35494_MOESM17_ESM.xlsx-Figure_2F-Alzheimer_s_Associated_Genes
Genes (38): FCER1G, CRYM, CRH, SST, B4GALT6, PCP4, COX7A2, TAC1, PCSK1, NDUFAB1, GAD2, VIP, PTH2R, SERPINI1, PENK, SNX10, ST6GALNAC5, GPR22, PFDN4, ENTPD3, HTR2A, HPRT1, ANO3, NEUROD1, RGS4, QPCT, NEUROD6, IGF1, ALOX5AP, TMEM14A, DYNLT3, FCGR1A, CKS2, PTGER4, ELOVL4, TSPAN13, ACTL6B, EEF1E1

Column: 41467_2022_35494_MOESM17_ESM.xlsx-Figure_2G-Adaptive_Immune_System
Genes (43): FCGR2B, LILRA6, CD300A, CD86, SIGLEC9, TREM1, SIGLEC5, HLA-DQA1, COL1A1, HLA-DQA2, FCGR3A, LY96, ASB2, JAML, LILRB2, ITPR3, SOCS3, COL2A1, S100A9, VCAM1, HLA-DRA, ZAP70, COL1A2, HLA-DOA, TUBB6, CD22, HLA-DRB1, DAPP1, NCF2, LILRB3, CD28, HLA-DRB5, LILRB5, SIGLEC7, TYROBP, FCGR1A, CD300LF, IFI30, TREM2, SELL, LILRA4, FBXO40, COL3A1

Column: 41467_2022_35494_MOESM17_ESM.xlsx-Figure_2H-RNA_Polymerase_II
Genes (24): COL1A1, DLX6, SST, CCNE2, NOTCH3, CRH, RUNX3, DLX5, HNF4A, MSX2, MYL9, TAF7L, ITGA5, ACTL6B, ITGBL1, SERPINE1, GATA2, BDNF, SOCS3, GAD2, CR1, PVALB, SFN, TP63

Column: 41467_2022_35494_MOESM17_ESM.xlsx-Figure_2I-Extracellular_Matrix
Genes (28): COL6A3, MFAP4, KLK7, CAPN13, COL3A1, ITGA5, MMP25, ITGA10, SERPINE1, COL8A1, VCAM1, TNC, MFAP2, MMP9, COL1A1, LAMC3, COL2A1, ITGA2, ITGB3, FMOD, MMP8, COL4A6, COL18A1, HAPLN1, CD44, COL1A2, COL14A1, ADAMTS14

Column: 41467_2022_35494_MOESM17_ESM.xlsx-Figure_2J-Post-Translational_Modification
Genes (33): HIC1, F10, TOP2A, CP, TNC, RAB27B, ASB2, MEPE, ST6GALNAC2, ADAMTS7, ADAMTSL4, CFTR, RAB42, MUC5B, FBXO40, RAB3C, PENK, MUC4, CFP, ITIH2, ST8SIA2, SERPIND1, SERPINA1, SOCS3, MUCL1, GPIHBP1, B4GALT6, ADAMTS14, KNG1, LMAN1L, ST6GALNAC5, EIF5A2, TUBB6

Column: 41467_2022_35494_MOESM17_ESM.xlsx-Figure_2K-Synaptic_Transmission
Genes (16): CHRNA2, GNG13, GABRA1, GNB3, TUBB6, GABRA6, GAD2, SLC32A1, SLC1A7, ADCY4, AKAP5, GLRA3, GLRA2, HTR3B, SLC22A2, SLC6A13

Column: 41467_2022_35494_MOESM17_ESM.xlsx-Figure_6A_Z-score-Gene; 41467_2022_35494_MOESM17_ESM.xlsx-Figure_6A_Median-of-Ratios-Gene; 41467_2022_35494_MOESM17_ESM.xlsx-Figure_6B-Gene; 41467_2022_35494_MOESM17_ESM.xlsx-Figure_6B-Gene_1; 41467_2022_35494_MOESM17_ESM.xlsx-Figure_6B-Gene_2
Genes (25): TREM2, SERPINI1, COL3A1, CD44, HLA-DRA, APOC2, UCP2, CHI3L2, GLRA3, CX3CR1, GAD2, UBQLN2, TLR7, TYROBP, HTR2A, TMEM125, GABRA1, COL18A1, AIF1, FOLH1, SLC6A13, OXR1, TCIRG1, TNC, SLC17A6

Column: 41467_2022_35494_MOESM17_ESM.xlsx-Figure_S9-Gene
Genes (16): NCF2, TNFRSF25, APOBR, CLEC7A, FPR3, APOC1, CCR5, CD68, ST6GALNAC2, TLR8, VRK2, CR1, ALOX5AP, NINJ2, MSR1, TREM1

Column: 41467_2022_35494_MOESM17_ESM.xlsx-Figure_S10-Gene
Genes (16): COX4I2, GPR22, TAGLN, B4GALT6, COXFA4L2, NOS3, COL4A6, UBQLN1, CP, MYL9, GABRA6, BECN1, SOD1, NOTCH3, PCSK1, MYH11

Column: 41467_2022_35494_MOESM17_ESM.xlsx-Figure_S13-Gene; 41467_2022_35494_MOESM17_ESM.xlsx-Figure_S14-Gene
Genes (15): C1D, TUNAR, H1-6, SOCS3, HLA-DRB1, SERPINA1, AGER, SELL, AQP1, TMC6, IFI30, STH, CCDC154, BECN2, IRF7

Column: 41467_2022_35494_MOESM13_ESM.xlsx-DESeq2_Control_vs_FTLD-This_analysis_was_completed_using_a_multi-factor_design_equation_ALS_subtype_sequencing_platform_site_of_collection_and_RIN
Caption: heatmap and violin plots reflect ALS-Glia (Fig. 6, Fig. S9), ALS-Ox (Fig. 6, Fig. S**10**)  Supplementary Data 10
Genes (435): SMPX, FAM162B, CARTPT, A4GALT, MSR1, H3C15, SNX10, NCF2, SERPINI1, COL2A1, MFAP4, FOXD2, CFP, PGAM2, CDKN3, RRAD, IP6K3, MUC4, CRHBP, STYK1, GPR149, SMIM43, DYNLT3, RASL12, SLPI, FGR, GGT5, CPAMD8, ST6GALNAC2, PCSK1, GJB2, PLA1A, SCARA5, CHRNA2, ADCYAP1, TLR8, CNN2, CCDC17, TCIRG1, TAC1, FCGR2B, OLFM3, CR1, PTH2R, GYPC, UNC13D, ABCC12, ASB2, NXPH2, SLFNL1, CLCA4, ANPEP, ISG20, C2CD4B, PLA2G4B, RNASE6, GLRA2, TPH2, GLRA3, ARL6, ALOX12B, TMEM140, SLC30A3, ATP5MK, BDNF, UGT3A2, PCP4, CASQ2, SLC13A4, F10, SLC6A13, C19orf33, CD86, HEYL, SLC27A6, INSRR, MYH11, PCDH8, TP63, DES, SYNPR, ADAMTS7, PLEKHG2, NDNF, AOC3, SMOC2, NPY5R, TYROBP, MAS1, DOCK6, COXFA4L2, MLKL, ESM1, SLC16A12, FAM163A, OSTN, S1PR4, NDUFAB1, COL6A3, SLC7A7, CNGB3, SLC5A11, KLHDC7A, GABRA1, SLC52A3, FBLN7, COL4A6, PTPN3, RHOV, CRACR2B, SLC47A2, CCKBR, TNFRSF12A, CYP19A1, TRPV6, TMEM125, TRIM54, CALCR, DNASE1L2, SPOCD1, DNAJC5G, SYT10, CSTA, DCLK3, REM1, ADAM33, COL14A1, NGFR, CP, CR2, SAP25, SERPINB2, SLC6A20, SLC17A8, STAT4, TYRP1, CCL19, KRT19, SIX2, SLC1A7, GNG13, ABRACL, NPC1L1, DYDC2, FBXO40, CES1, RPL17-C18orf32, TREM1, AQP1, DLX1, OXR1, HAPLN1, LAMC3, NEUROD6, SLC17A6, ATP12A, SFRP2, CD44, FREM3, RGS1, WFIKKN2, AIF1, FLRT3, LPAR4, KCNMB1, SLC6A7, FRZB, IGSF6, FGF9, TOR4A, BNC2, LY86, LOC400499, CBLN4, TSPAN8, DACH2, ITIH2, IGF2BP2, APOC1, PEAR1, RBPMS, ALOX5AP, COL18A1, TMEM14A, AGER, TAC3, CLGN, BECN2, CALB1, OR7C1, CHRM4, DAO, PRMT8, SLC27A2, HLA-DQA1, ACTG2, LANCL3, MCHR1, ITPR3, GPR4, BECN1, SERPINA5, PFDN4, DLX6, FNDC9, CDH19, CPB1, PRIMA1, ITGA5, MCHR2, PKN3, CASQ1, SH2D6, QPCT, DSP, ARHGEF5, EIF5A2, EPN3, FPR3, TAFA1, LSP1, VCAM1, MYL9, COL1A2, TGFB1I1, ANKRD34C, P2RX1, CPXM1, CLCF1, LTF, PTGFR, KLF2, IGF2, HSPB7, CRYM, ACP5, TARDBP, NME5, VSTM2A, FXYD5, S100A9, VIP, BUB1, PRICKLE4, CEL, FCER1G, ST8SIA2, OR7A5, GULP1, KCNJ13, GDA, DRGX, FOXC2, RBP4, MAL2, PKIB, COL3A1, ZAP70, ITGA10, MSX2, TREM2, SMTNL2, RAB3C, SCNN1A, SLC22A8, CLEC7A, ERFE, LAMP5, GPR34, TBX15, HS6ST2, CCL2, CCNO, TNC, CRIP1, WNK4, LRRC53, RXFP3, PTGDR, LRRN4CL, STH, RIPOR3, CNN1, SYT4, BMP3, NWD2, AKAP5, CEP295NL, PDLIM1, ZCCHC12, CERKL, GPR68, HTR2A, SCIMP, SLC32A1, SLC26A7, EVA1B, SST, IL1B, TINAGL1, GRAPL, BMP5, EPHX4, SLC5A5, ST6GALNAC5, SAMD11, HK3, CHI3L2, RGS18, PVALB, TP53TG5, OLFM4, RGS4, DSG2, HIC1, C3orf80, OSR1, KIF12, CLIC6, SLC22A2, MLPH, RGL3, RFK, APLNR, JAML, GPRC5A, HTR3B, MFAP2, RTBDN, HTR2C, FPR2, H1-6, TDO2, LIN28B, MMP9, CCDC154, GPR35, PODN, B4GALT6, TXN, NOTCH3, LMAN1L, TMEM204, NRG4, KLK7, HPRT1, LRRC32, CNTN6, CCR5, AMH, FZD10, EGR4, LY96, CABCOCO1, BEX5, OLFML1, TESPA1, ALX4, ENTPD3, CLEC18A, CXCL1, COL1A1, ADRA1D, SOSTDC1, MYOZ3, FBLIM1, RASL11B, ADAMTSL4, MAD2L1, KCNE4, RHEBL1, DTHD1, SERTM1, SDR16C5, BCL2A1, SCIN, COL8A1, CRH, TMEM196, RUNX3, RAB27B, RTKN2, ACTL6B, IL4R, OGN, MBOAT1, TSPAN13, KCNV1, EPCIP, OXGR1, GPX8, BRS3, PENK, GPIHBP1, PNOC, TAGLN, SLN, MARCO, MMP25, GAPT, ACTA2, PRLHR, FMOD, CDC50B, GATA6, CLEC18C, SLAMF8, HSPB3, STRA6, SLC22A9, TUBB6, ITIH3, PTGER4, PGGHG, HSD17B1, OTOGL, MS4A4A, GJD2, ELOVL4, SERPIND1, SCN5A, NMU, KCNB2, SIX1, UBQLN1, CD68, ANO3, GPR22, ESRP1, GAD2, COX4I2, PLEKHA4, CPZ, CRABP1, DSG3

Column: 41467_2022_35494_MOESM15_ESM.xlsx-VisANT-gold-SCIN
Caption: subject to network visualization in VisANT22 using edge weights derived from WGCNA (Supplementary Data **12**)  Supplementary Data 12
Genes (71): BCL2A1, LY96, SIGLEC7, CCR5, IL1B, CCL2, ALOX5AP, LSP1, RNASE6, RAB42, FCGR3A, CIMAP1B, OLR1, CD86, CD44, APOC1, SCIMP, FPR3, MSR1, TLR8, CD69, RGS1, LY86, GPR34, CD300LF, GPR183, CHI3L2, CD68, SOCS3, S100A9, DAPP1, NCF2, CD300A, FCGR1A, TYMP, SLAMF8, TLR7, CX3CR1, P2RY12, CLEC7A, GYPC, LILRB3, SLC7A7, SERPINA1, HAMP, SNX20, APOC2, TREM2, RGS18, MS4A4A, PTPN7, P2RY13, IFI30, IL21R, AIF1, CSTA, FCER1G, FPR1, LILRA6, SERPINA3, RNASE2, IGSF6, ANKRD22, SELL, TYROBP, SCIN, LILRA4, FPR2, SIGLEC9, CP, APOBR

Column: 41467_2022_35494_MOESM15_ESM.xlsx-VisANT-gold-TYROBP
Caption: subject to network visualization in VisANT22 using edge weights derived from WGCNA (Supplementary Data **12**)  Supplementary Data 12
Genes (69): FCER1G, SIGLEC7, GYPC, CD300A, LSP1, SERPINA3, CD86, CX3CR1, FPR1, CD68, CD44, CCR5, CD69, CLEC7A, RNASE2, GPR183, APOBR, FCGR1A, OLR1, PTPN7, RAB42, SELL, APOC2, ANKRD22, SNX20, RNASE6, BCL2A1, FPR3, LILRB3, GPR34, RGS18, FCGR3A, MSR1, IGSF6, MS4A4A, TYMP, APOC1, SLC7A7, NCF2, DAPP1, CHI3L2, RGS1, CIMAP1B, LILRA4, CP, TLR8, FPR2, IL21R, ALOX5AP, LILRA6, IFI30, AIF1, SIGLEC9, IL1B, LY86, SOCS3, LY96, P2RY13, P2RY12, SERPINA1, SLAMF8, SCIMP, HAMP, TLR7, CD300LF, TREM2, CSTA, S100A9, CCL2

Column: 41467_2022_35494_MOESM15_ESM.xlsx-VisANT-navy-WNT16
Caption: subject to network visualization in VisANT22 using edge weights derived from WGCNA (Supplementary Data **12**)  Supplementary Data 12
Genes (149): GPR149, HTR2C, QPCT, KITLG, SYNPR, OXGR1, TMEM200A, HTR2A, STYK1, MAS1, NDUFAB1, TESPA1, PTH2R, NPY2R, TAFA2, CTXN3, CNTN6, NWD2, GPR22, OLFM4, PTGER3, LIN28B, BMP3, KRT222, MZT1, KLHL14, EEF1E1, OLFM3, SYTL5, ASAH2B, GLRA3, KCNV1, CALB1, PKIB, PTPN3, FNDC9, ANKRD34C, NPY5R, PFDN4, NEUROD6, GDA, EIF5A2, NXPH2, NEUROD1, VIP, LRRC2, NME5, CDKN3, NUDT4B, GAD2, C3orf80, TMEM196, TDO2, SLC17A8, PCP4L1, FBXO40, SMIM43, RAB3C, SYT10, LANCL3, IGF1, VSTM2A, WNT16, TMEM14A, ESRP1, B4GALT6, RGS4, PVALB, ST6GALNAC5, DACH2, SOSTDC1, SERPINI1, CCDC68, GLRA2, ABCC12, ENTPD3, GJD2, IL1RAPL2, KCNIP4, PCP4, CERKL, AKAP5, RAB27B, SMIM17, SYT4, TMEM126A, SMPX, C2orf80, DYNLT3, KCNB2, RFK, SMIM18, GULP1, PCSK1, SPTSSB, HTR3B, DYDC2, CLGN, WNT2, FAM162B, PLS1, CTXN2, TSPAN13, ABRACL, MAL2, SPACDR, MEPE, ATP5MK, GABRA1, MAD2L1, SDR16C5, HAPLN1, SLC17A6, GGH, HPRT1, FLRT3, RASL11B, ARL6, IMPG1, C1D, COX7A2, GPR26, EPHX4, NPR3, CASQ1, C10orf105, STAT4, DAW1, OSTN, SNX10, BEX5, FGF9, LAMP5, RTKN2, TYRP1, TAC1, FAM3C, ANO3, OTOGL, SERTM1, ELOVL4, SLC27A2, NEK2, LRRC53, TAFA1, PPP1R17, HS6ST2, MCHR2, TPH2

Column: 41467_2022_35494_MOESM15_ESM.xlsx-VisANT-navy-NDUFAB1
Caption: subject to network visualization in VisANT22 using edge weights derived from WGCNA (Supplementary Data **12**)  Supplementary Data 12
Genes (147): TYRP1, TESPA1, FAM162B, FBXO40, GGH, ANKRD34C, SLC17A6, MAL2, CERKL, TPH2, SYT10, DYDC2, FLRT3, LANCL3, GDA, SYNPR, ARL6, ESRP1, TAFA1, CNTN6, BMP3, CTXN2, HS6ST2, ABRACL, TMEM196, VSTM2A, ELOVL4, GULP1, OLFM3, KITLG, OXGR1, SMIM43, MEPE, IGF1, NWD2, CLGN, ASAH2B, CTXN3, TSPAN13, FAM3C, SMIM17, IL1RAPL2, NXPH2, SMPX, PTPN3, GLRA3, GABRA1, ENTPD3, CDKN3, MCHR2, PTH2R, RTKN2, NEUROD1, HTR2C, PFDN4, RFK, C2orf80, SERPINI1, BEX5, GAD2, MAS1, VIP, CALB1, GLRA2, FNDC9, PTGER3, PPP1R17, COX7A2, KCNB2, ATP5MK, CASQ1, RAB27B, SPACDR, SOSTDC1, ANO3, AKAP5, C3orf80, KCNIP4, NUDT4B, SYTL5, DYNLT3, OTOGL, EIF5A2, PLS1, SMIM18, TAFA2, LAMP5, OSTN, TMEM126A, GJD2, TAC1, TMEM14A, HAPLN1, SLC17A8, SERTM1, LRRC53, DACH2, LRRC2, PVALB, ST6GALNAC5, GPR26, LIN28B, NPY5R, STAT4, EEF1E1, TMEM200A, IMPG1, SPTSSB, HTR2A, KRT222, KCNV1, GPR149, SLC27A2, PCSK1, HPRT1, NPR3, RGS4, NEUROD6, ABCC12, QPCT, NPY2R, MZT1, C1D, GPR22, C10orf105, WNT2, MAD2L1, SNX10, RASL11B, SDR16C5, NME5, KLHL14, OLFM4, DAW1, TDO2, B4GALT6, PCP4L1, HTR3B, FGF9, RAB3C, STYK1, NEK2, PKIB, EPHX4, SYT4, CCDC68, PCP4
